Paper: PMC5777300
Source: Rummagene, which extracts columns of genes from supplementary tables. Genes are given as human symbols even where the study used another organism, and not in the table's order.

Column: v1.xml-Table_2-TLRs
Genes (5): TLR2 TLR3 TLR4 TLR7 TLR9
